Gene lists read by software from the paper's tables and supplementary files (Rummagene). Names were converted to human gene symbols, whatever the organism studied; row order is not kept.

Genes (6): KPNA4 STK11IP MOBP MAN2A2 KIF3A MRPL40
Column: supp_gkw164_nar-03176-y-2015-File009.xls-Cerebellum_targets-Unnamed_2
Caption: SUPPLEMENTARY DATA

Paper: PMC4838385
